Paper: PMC12589496
Gene lists read by software from the paper's tables and supplementary files (Rummagene). Names were converted to human gene symbols, whatever the organism studied; row order is not kept.

Column: 41536_2025_441_MOESM2_ESM.xlsx-Supplementary_Data_1_Total_Spec-Unnamed_5
Genes (1557): A1BG A2M A2ML1 AARS1 ABCB6 ABHD14B ABI3BP ABRACL ACAA2 ACADM ACADVL ACAP1 ACAT1 ACAT2 ACHE ACLY ACO1 ACOT7 ACOX1 ACP1 ACSL1 ACSL4 ACTB ACTN1 ACTR1A ACTR2 ACTR3 ADAM10 ADAM8 ADAMTS13 ADD1 ADD2 ADGRE3 ADGRE5 ADGRG3 ADH5 ADH7 ADIPOQ ADISSP ADK ADPGK ADSL ADSS2 AFM AGA AGL AGO2 AGPS AGT AHCY AHSG AHSP AK1 AK2 AKR1A1 AKR1B1 AKR1B10 AKR7A2 ALAD ALB ALDH16A1 ALDH1A1 ALDH2 ALDH3B1 ALDH9A1 ALDOA ALDOC ALOX12B ALOX5 ALOX5AP ALPL AMBP AMPD3 AMY1B ANG ANK1 ANKFY1 ANKRD22 ANKRD28 ANO10 ANP32A ANP32B ANP32E ANPEP ANXA1 ANXA11 ANXA2 ANXA3 ANXA4 ANXA5 ANXA6 ANXA7 ANXA8L1 AP1G1 AP1M1 AP1S2 AP2A1 AP2B1 APAF1 APBB1IP APCS APEH APEX1 APMAP APOA1 APOA2 APOA4 APOB APOBR APOC1 APOC2 APOC3 APOC4 APOD APOE APOF APOH APOL1 APOM APRT AQP1 ARAP1 ARCN1 ARF1 ARF6 ARG1 ARHGAP1 ARHGAP25 ARHGAP4 ARHGAP45 ARHGAP9 ARHGDIA ARHGDIB ARHGEF1 ARL6IP5 ARL8B ARPC1A ARPC1B ARPC2 ARPC3 ARPC4 ARPC5 ARRB2 ASAH1 ASAP1 ASL ATG3 ATG4A ATG7 ATIC ATL3 ATP1A1 ATP2A3 ATP2B4 ATP5F1A ATP5F1B ATP5F1C ATP5F1D ATP5F1E ATP5ME ATP5MF ATP5MG ATP5MK ATP5PB ATP5PD ATP5PO ATP6V0A1 ATP6V0C ATP6V0D1 ATP6V1A ATP6V1B2 ATP6V1C1 ATP6V1E1 ATP6V1G1 ATP8A1 ATRN AZGP1 AZU1 B2M BAG6 BANF1 BASP1 BAX BCAM BCAP31 BCHE BCL2L15 BID BIN2 BLMH BLVRA BLVRB BPGM BPI BPIFA2 BRI3BP BROX BST1 BTD C1QA C1QB C1QBP C1QC C1R C1RL C1S C2 C3 C4B C4BPA C4BPB C5 C5AR1 C6 C6orf58 C7 C8A C8B C8G C9 CA1 CA2 CA3 CA4 CAB39 CALM1 CALML3 CALML5 CALR CAMK2G CAMP CAND1 CANX CAP1 CAPG CAPN1 CAPNS1 CAPNS2 CAPZA1 CAPZA2 CAPZB CARM1 CARS1 CASP1 CASP14 CASP3 CASP4 CAST CAT CBL CBR1 CBX3 CCDC88B CCS CCT2 CCT3 CCT4 CCT5 CCT6A CCT7 CCT8 CD109 CD14 CD163 CD177 CD200R1 CD248 CD36 CD44 CD47 CD55 CD59 CD5L CD63 CD82 CDA CDC37 CDC50A CDH1 CDH5 CDIPT CEACAM1 CEACAM6 CEACAM8 CETP CFB CFD CFH CFHR1 CFHR4 CFHR5 CFI CFL1 CFP CHI3L1 CHIT1 CHL1 CHMP4B CHP1 CKAP4 CLC CLEC3B CLEC5A CLIC1 CLIC3 CLIC4 CLIC5 CLPTM1 CLSTN1 CLTC CLU CMBL CMPK1 CNDP1 CNFN CNN2 CNRIP1 CNTN1 COASY COL11A1 COL12A1 COL14A1 COL15A1 COL18A1 COL1A1 COL1A2 COL3A1 COL4A1 COL4A2 COL5A1 COL5A2 COL6A1 COL6A2 COL6A3 COMP COPA COPB1 COPB2 COPE COPS2 COPS3 COPS4 COPS5 COPS6 COPS7A COPS7B COPS8 CORO1A CORO1C CORO7 COTL1 COX4I1 COX5A COX5B CP CPA4 CPB2 CPN1 CPN2 CPNE1 CPNE3 CPPED1 CRABP2 CREG1 CRISP3 CRLF3 CRP CRTAC1 CS CSE1L CSK CSNK1A1 CST1 CST3 CST4 CST6 CSTA CSTB CTBS CTHRC1 CTPS1 CTPS2 CTSA CTSB CTSC CTSD CTSG CTSH CTSS CTSZ CUL1 CUL2 CUL3 CUL4A CUL5 CUTA CXCL3 CXCL5 CXCL8 CXCR2 CYB5A CYB5R2 CYB5R3 CYBA CYBB CYBC1 CYC1 CYCS CYFIP1 CYP4F3 CYRIB CYSTM1 CZIB DAD1 DAPK2 DARS1 DBH DBI DBNL DCN DCTN1 DCTN2 DCUN1D1 DCXR DDB1 DDI2 DDOST DDT DDX17 DDX39B DDX3X DECR1 DEF6 DEFA3 DERA DHRS1 DHRS11 DHRS7 DHX15 DHX9 DIAPH1 DLD DLST DMTN DNAJA2 DNAJB11 DNAJC13 DNAJC5 DNM2 DNPEP DNPH1 DOCK2 DOK3 DPM1 DPM3 DPP3 DPP4 DPP7 DSC1 DSC2 DSC3 DSG1 DSG3 DSP DSTN DTYMK DUSP14 DYNC1H1 DYNLL1 DYNLT3 DYSF ECI1 ECM1 EEF1A1 EEF1G EEF2 EFEMP1 EFHD2 EHD1 EIF2AK2 EIF2S1 EIF2S3 EIF3A EIF3J EIF3L EIF4A1 EIF4A3 EIF4B EIF4E EIF5 EIF5A EIF6 ELANE EMB EMP3 ENO1 ENOPH1 ENPP4 EPB41 EPB42 EPHX1 EPPK1 EPRS1 EPS15L1 EPX ERAP1 ERH ERLIN1 ERLIN2 ERMAP ERO1A ERP29 ERP44 ESD ESYT1 ETFA ETHE1 EXOC2 F10 F11 F12 F13A1 F13B F2 F5 F9 FABP4 FABP5 FAF1 FAH FAM114A2 FAP FASN FBLN1 FBLN2 FBN1 FBP1 FBXO7 FCAR FCER1G FCGBP FCGR2A FCGR3B FCN1 FCN2 FCN3 FCSK FDPS FERMT3 FETUB FGA FGB FGG FGR FH FKBP1A FKBP2 FKBP4 FLG FLG2 FLII FLNA FLOT1 FLOT2 FMNL1 FN1 FN3K FN3KRP FOLR3 FPR1 FPR2 FSCN1 FTH1 FTL FUCA1 G6PD GALE GALM GALNS GANAB GAPDH GAPVD1 GARS1 GATD3 GBE1 GC GCA GCHFR GCLC GCLM GDI1 GDI2 GDPD3 GET3 GFUS GGCT GGH GHITM GJB2 GLIPR2 GLO1 GLOD4 GLRX GLRX3 GLTP GLUD1 GLUL GM2A GMFG GMIP GMPR GNA13 GNAI2 GNAQ GNB2 GNB4 GNL1 GNPDA1 GNS GOT1 GOT2 GP1BA GP5 GP9 GPAA1 GPAT3 GPD2 GPI GPLD1 GPS1 GPX1 GPX3 GPX4 GRB2 GRHPR GRN GSDMA GSN GSR GSS GSTK1 GSTM2 GSTM3 GSTO1 GSTP1 GSTT1 GUK1 GUSB GYG1 GYPA GYS1 H1-0 H1-3 H1-5 H2AC20 H2AZ1 H2BC14 H3C1 H4C1 H6PD HABP2 HADHA HADHB HAGH HAL HARS1 HBA1 HBB HBD HBG2 HBM HBQ1 HBZ HDHD2 HEBP1 HEBP2 HEXA HEXB HGFAC HINT1 HK3 HLA-B HLA-DRA HLA-DRB1 HM13 HMBS HMCN1 HMGB1 HMGB2 HMOX1 HNRNPA1 HNRNPA2B1 HNRNPA3 HNRNPC HNRNPD HNRNPF HNRNPH1 HNRNPH3 HNRNPK HNRNPL HNRNPM HNRNPU HNRNPUL1 HNRNPUL2 HP HP1BP3 HPRT1 HPX HRG HRNR HSD17B10 HSD17B11 HSD17B12 HSD17B4 HSP90AA1 HSP90B1 HSPA1A HSPA4 HSPA5 HSPA8 HSPA9 HSPB1 HSPD1 HSPE1 HSPG2 HUWE1 HVCN1 HYOU1 IAH1 ICAM3 IDE IDH1 IDH2 IFITM3 IGF2 IGF2R IGFALS IGFBP3 IGLL1 IL36G IL36RN IL6 ILF2 ILF3 ILK IMPA1 IMPA2 IMPDH1 IMPDH2 INPP5D IPO5 IPO7 IPO9 IQGAP1 IQGAP2 IST1 ITGA2B ITGAM ITGAX ITGB1 ITGB2 ITGB3 ITIH1 ITIH2 ITIH3 ITIH4 IVL JCHAIN JUP KCNAB2 KCTD12 KDELR1 KDELR2 KEL KIF5B KLK10 KLK13 KLK5 KLK6 KLK7 KLK8 KLKB1 KNG1 KPNA6 KPNB1 KPRP KRAS LAMA2 LAMA4 LAMB1 LAMC1 LAMP1 LAMP2 LAMTOR1 LAMTOR2 LAMTOR3 LANCL1 LANCL2 LAP3 LBP LBR LCAT LCN2 LCP1 LDHA LGALS1 LGALS3 LGALS3BP LGALS7 LGALSL LHPP LILRA3 LILRB2 LIMS1 LMAN1 LMAN2 LMNA LMNB1 LMNB2 LOC102723407 LPA LPCAT2 LRG1 LRP1 LRRFIP1 LSM2 LSM3 LSM6 LSM8 LSP1 LST1 LTA4H LTB4R LTBP1 LTF LUM LXN LY6G6C LYPD3 LYPLA1 LYVE1 LYZ MACROH2A1 MAGOH MAGT1 MAN2A1 MAN2B1 MAN2C1 MANF MAP2K1 MAP2K3 MAPK1 MAPK14 MAPRE1 MARCKS MASP1 MASP2 MAT2A MBL2 MBOAT7 MCAM MCEMP1 MCTS1 MCU MDH1 MDH2 ME2 MEFV MGAM MGST1 MGST3 MICAL1 MIF MLEC MME MMP1 MMP11 MMP2 MMP25 MMP3 MMP8 MMP9 MNDA MOB1B MOB3A MOGS MOSPD2 MPDU1 MPO MPP1 MPST MRC2 MRI1 MSN MSRA MST1 MT-CO2 MTAP MTCH2 MTHFD1 MTPN MVP MXRA5 MYADM MYDGF MYH9 MYL12B MYL6 MYO18A MYO1F MYO1G NACA NADK NADSYN1 NAE1 NAGK NAGLU NAMPT NANS NAP1L4 NAPA NAPRT NAXE NBEAL2 NCAM1 NCCRP1 NCF1 NCF2 NCF4 NCKAP1L NCSTN NDUFA11 NHERF1 NIBAN1 NID1 NID2 NIF3L1 NIPSNAP3A NIT1 NIT2 NLRC4 NME1 NME2 NNT NONO NPC2 NPEPPS NPM1 NQO2 NR2C2AP NRDC NRP1 NSF NSFL1C NT5C2 NUCLEOLIN NUDT5 NUTF2 OGN OLA1 OLFM4 OLR1 ORM1 ORM2 OSBP2 OSTC OSTF1 OTUB1 OXSR1 P4HB PA2G4 PACSIN2 PADI2 PADI4 PAFAH1B1 PAFAH1B2 PAFAH1B3 PAICS PARK7 PARVB PARVG PAXX PCBP1 PCMT1 PCOLCE PCTP PCYOX1 PDCD10 PDCD6 PDCD6IP PDIA3 PDIA4 PDIA6 PDS5A PDXK PDXP PEBP1 PEPD PERP PEX11B PF4 PFAS PFKFB2 PFKL PFKM PFN1 PGAM1 PGD PGK1 PGLS PGLYRP1 PGLYRP2 PGM1 PGM2 PGM2L1 PGRMC2 PHB1 PHB2 PHPT1 PI16 PICALM PIGR PIGT PIP PIP4K2A PITHD1 PITPNA PITPNB PKLR PKM PKP1 PLBD1 PLCB2 PLCG2 PLEC PLEK PLEKHO2 PLG PLIN3 PLP2 PLSCR1 PLTP PLXDC2 PMVK PNP POF1B PON1 POSTN PPA1 PPA2 PPBP PPIA PPIB PPM1A PPME1 PPP1CB PPP1R7 PPP2CA PPP2R1A PPP2R2A PPP3CA PPP6C PPP6R3 PRCP PRDX1 PRDX2 PRDX3 PRDX4 PRDX5 PRDX6 PREP PREX1 PRG2 PRG3 PRG4 PRKACA PRKAR1A PRKCB PRKCD PRKCSH PRKDC PRMT5 PROC PROS1 PROZ PRPF8 PRPS1 PRPSAP1 PRPSAP2 PRSS57 PRTN3 PRXL2A PSAP PSMA1 PSMA2 PSMA3 PSMA4 PSMA5 PSMA6 PSMA7 PSMB1 PSMB10 PSMB2 PSMB3 PSMB4 PSMB5 PSMB6 PSMB7 PSMB8 PSMB9 PSMC1 PSMC2 PSMC3 PSMC4 PSMC5 PSMC6 PSMD1 PSMD10 PSMD11 PSMD12 PSMD13 PSMD14 PSMD2 PSMD3 PSMD5 PSMD6 PSMD7 PSMD8 PSMD9 PSME1 PSME2 PSMF1 PSTPIP1 PSTPIP2 PTBP1 PTGDS PTGES3 PTK2B PTPA PTPN1 PTPN11 PTPN6 PTPRC PTPRE PTPRJ PTX3 PURA PYCARD PYCR3 PYGL PZP QDPR QPCT QSOX1 RAB11B RAB18 RAB1B RAB21 RAB24 RAB27A RAB2A RAB31 RAB32 RAB33B RAB5C RAB6A RAB7A RAC2 RACK1 RAD23A RAD23B RALB RAN RANBP1 RANGAP1 RAP1B RAP2B RASGRP2 RASGRP4 RASSF2 RBBP4 RBP4 REEP5 RETN RFESD RHAG RHCE RHOA RHOB RIC8A RNASE2 RNASE3 RNASE4 RNASE7 RNASET2 RNF123 RNH1 RNPEP RO60 ROCK1 ROCK2 RP2 RPIA RPL10A RPL11 RPL12 RPL13A RPL14 RPL15 RPL18 RPL23 RPL24 RPL27A RPL30 RPL35A RPL38 RPL4 RPL6 RPL7 RPLP0 RPN1 RPN2 RPS10 RPS12 RPS14 RPS15A RPS16 RPS17 RPS18 RPS2 RPS20 RPS25 RPS3 RPS3A RPS4X RPS6 RPS6KA3 RPS8 RPSA RRAGA RRAGC RRM1 RSU1 RTCA RTN3 RTN4 RUVBL1 RUVBL2 S100A11 S100A12 S100A14 S100A16 S100A2 S100A4 S100A6 S100A7 S100A8 S100A9 S100P SAA4 SACM1L SBSN SCAMP2 SCCPDH SCFD1 SDCBP SDF2L1 SDHA SDR16C5 SDR9C7 SEC11A SEC22B SEC23A SELENBP1 SELENOP SELL SELP SEMA7A SEPTIN2 SEPTIN7 SEPTIN9 SERINC1 SERPINA1 SERPINA10 SERPINA12 SERPINA3 SERPINA4 SERPINA5 SERPINA6 SERPINA7 SERPINB1 SERPINB10 SERPINB12 SERPINB13 SERPINB2 SERPINB3 SERPINB5 SERPINB6 SERPINB7 SERPINC1 SERPIND1 SERPINE1 SERPINF1 SERPINF2 SERPING1 SET SF3B3 SFN SGTA SH3BGRL SH3BGRL3 SHBG SIRPA SKAP2 SKP1 SLC14A1 SLC15A4 SLC16A3 SLC25A10 SLC25A11 SLC25A20 SLC25A24 SLC25A3 SLC25A5 SLC29A1 SLC2A1 SLC2A3 SLC30A7 SLC40A1 SLC44A1 SLC44A2 SLC4A1 SLC75A1 SLCO4C1 SMC3 SNAP23 SNCA SNRPA SNRPB SNRPD1 SNRPD2 SNRPD3 SNRPE SNRPF SOD1 SOD2 SOD3 SORD SORL1 SPARC SPARCL1 SPCS2 SPCS3 SPINK9 SPON1 SPRR1B SPRR2E SPTA1 SPTAN1 SPTB SPTBN1 SQOR SRI SRP14 SRP9 SSBP1 SSR1 SSR4 STAG2 STAM STAT3 STAT5B STBD1 STEAP4 STING1 STIP1 STK10 STK4 STOM STT3A STT3B STX11 STX3 STXBP2 SUB1 SULT1A1 SULT2B1 SUN2 SURF4 SVEP1 SYK SYNCRIP SYNE1 SYNGR2 SYPL1 TAGLN2 TALDO1 TANGO2 TAP1 TAP2 TAPBP TARDBP TARS1 TBCA TBCB TBXAS1 TCIRG1 TCN1 TCP1 TECR TES TF TFRC TGFBI TGM1 TGM2 TGM3 THBS1 THBS2 THBS4 THEMIS2 THOP1 TIMP1 TIMP2 TIPE2 TIPRL TKFC TKT TLN1 TM9SF2 TMCO1 TMED10 TMED4 TMED7 TMED9 TMEM205 TMEM33 TMEM43 TMEM50B TMEM63A TMOD1 TMOD3 TMSB4X TMX1 TMX3 TMX4 TNC TNFAIP8 TNPO3 TNXB TOLLIP TOR1AIP1 TP53I3 TPI1 TPM3 TPP1 TPP2 TPT1 TREX2 TSG101 TSN TSNAX TSPAN14 TSPO TTC28 TTLL12 TTR TUBA1C TUBB TUFM TWF2 TXN TXNDC17 TXNDC5 TXNL1 TXNRD1 TYMP TYROBP UBA1 UBA52 UBA6 UBAC1 UBE2D2 UBE2I UBE2K UBE2L3 UBE2M UBE2N UBE2O UBE2V1 UBR4 UCHL3 UFC1 UGGT1 UGP2 UNC13D UQCRC1 UQCRC2 UROD UROS USO1 USP14 USP15 USP47 USP5 USP7 USP9X VAMP3 VAMP7 VAMP8 VARS1 VASN VASP VAT1 VAV1 VCAN VCL VCP VDAC1 VDAC2 VDAC3 VMA21 VNN1 VNN2 VPS26A VPS29 VPS35 VSIR VTN VWF WARS1 WAS WASF2 WBP2 WDFY1 WDR1 WDR5 WDR77 WIPI2 WNK1 XPNPEP1 XPO1 XPO4 XPO7 XPOT XRCC5 XRCC6 YKT6 YOD1 YWHAB YWHAE YWHAG YWHAH YWHAQ YWHAZ ZG16B ZYX

Column: 41536_2025_441_MOESM4_ESM.xlsx-Fig2_suppl_table_v3-FINAL-Protein_Symbol
Genes (904): A1BG A2M A2ML1 ABI3BP ABRACL ACADVL ACAP1 ACLY ACP1 ACSL1 ACTB ACTN1 ACTR2 ACTR3 ADD1 ADD2 ADGRE3 ADIPOQ ADSL ADSS2 AFM AGA AGO2 AGT AHCY AHSG AHSP AK1 AK2 AKR1A1 AKR1B10 AKR7A2 ALAD ALB ALDH16A1 ALDH1A1 ALDH9A1 ALDOA ALDOC ALOX5 ALOX5AP ALPL AMBP AMPD3 ANK1 ANP32A ANPEP ANXA1 ANXA11 ANXA2 ANXA3 ANXA4 ANXA5 ANXA6 ANXA7 AP2B1 APCS APEH APEX1 APMAP APOA1 APOA2 APOA4 APOB APOC1 APOC2 APOC3 APOD APOE APOF APOH APOL1 APOM APRT AQP1 ARCN1 ARF1 ARG1 ARHGAP1 ARHGAP9 ARHGDIA ARHGDIB ARL8B ARPC1B ARPC2 ARPC3 ARPC4 ARPC5 ASAH1 ATIC ATP2A3 ATP2B4 ATP5F1A ATP5F1B ATP5MG ATP5MK ATP6V0D1 ATP6V1A ATP6V1B2 ATRN AZGP1 AZU1 B2M BASP1 BAX BCHE BIN2 BLMH BLVRA BLVRB BPGM BPI BROX BST1 BTD C1QA C1QB C1QC C1R C1RL C1S C2 C3 C4B C4BPA C4BPB C5 C5AR1 C6 C7 C8A C8B C8G C9 CA1 CA2 CA3 CAB39 CALM1 CALML3 CALML5 CALR CAMP CAND1 CANX CAP1 CAPG CAPN1 CAPNS1 CAPZA1 CAPZA2 CAPZB CASP14 CAST CAT CBR1 CCS CCT2 CCT3 CCT4 CCT5 CCT6A CCT7 CCT8 CD109 CD14 CD163 CD177 CD44 CD47 CD59 CD5L CD63 CDA CDC50A CDH5 CDIPT CEACAM1 CEACAM6 CEACAM8 CFB CFD CFH CFHR1 CFI CFL1 CFP CHI3L1 CHIT1 CHL1 CLC CLEC3B CLIC1 CLIC4 CLTC CLU CMBL CMPK1 CNDP1 CNN2 CNRIP1 COL12A1 COL15A1 COL1A1 COL1A2 COL3A1 COL5A1 COL5A2 COL6A1 COL6A3 COMP COPA COPB2 COPS2 COPS3 COPS4 COPS7A COPS8 CORO1A CORO1C COTL1 COX4I1 CP CPA4 CPB2 CPN1 CPN2 CPNE3 CPPED1 CRABP2 CREG1 CRISP3 CRP CRTAC1 CS CST3 CST6 CSTA CSTB CTSC CTSG CTSH CTSS CUL1 CUL3 CXCR2 CYB5R3 CYBA CYBB CYCS CYFIP1 CYP4F3 CYRIB DAD1 DBNL DCTN1 DCUN1D1 DCXR DDB1 DDI2 DDOST DDT DDX39B DEFA3 DERA DHRS7 DHX9 DIAPH1 DLD DNAJC13 DNAJC5 DNM2 DNPH1 DPP3 DPP7 DSC1 DSG1 DSP DYNLL1 DYSF ECM1 EEF1A1 EEF1G EEF2 EFEMP1 EFHD2 EHD1 EIF4A1 EIF5A ELANE ENO1 EPB41 EPB42 EPPK1 EPX ERLIN2 ERO1A ERP29 ESD ETHE1 F10 F11 F12 F13A1 F13B F2 F5 F9 FABP5 FAH FBLN1 FBXO7 FCAR FCER1G FCGBP FCGR3B FCN1 FCN3 FDPS FERMT3 FETUB FGA FGB FGG FGR FKBP1A FLG FLG2 FLNA FLOT1 FLOT2 FMNL1 FN1 FN3K FN3KRP FOLR3 FPR1 FPR2 FSCN1 FTH1 FTL G6PD GANAB GAPDH GBE1 GC GCA GCLC GCLM GDI1 GDI2 GFUS GGCT GGH GLIPR2 GLO1 GLOD4 GLRX GM2A GMFG GMIP GMPR GNAI2 GNB2 GNB4 GNPDA1 GNS GOT1 GOT2 GP1BA GPD2 GPI GPLD1 GPS1 GPX1 GPX3 GRB2 GRHPR GSDMA GSN GSR GSS GSTM3 GSTO1 GSTP1 GUK1 GYG1 GYPA GYS1 H1-3 H2AC20 H2AZ1 H2BC14 H3C1 H4C1 HABP2 HADHA HAGH HAL HBA1 HBB HBD HBG2 HBQ1 HBZ HDHD2 HEBP1 HEBP2 HEXB HGFAC HK3 HLA-B HMBS HMGB1 HMGB2 HNRNPA1 HNRNPA2B1 HNRNPC HNRNPH1 HNRNPK HNRNPU HP HPRT1 HPX HRG HRNR HSD17B10 HSD17B11 HSD17B12 HSP90AA1 HSP90B1 HSPA1A HSPA4 HSPA5 HSPA8 HSPB1 HSPD1 HSPG2 ICAM3 IDE IDH1 IDH2 IFITM3 IGF2R IGFALS IGLL1 ILF2 ILK IMPA1 IMPDH2 INPP5D IPO5 IPO7 IPO9 IQGAP1 ITGA2B ITGAM ITGB2 ITGB3 ITIH1 ITIH2 ITIH3 ITIH4 JCHAIN JUP KDELR1 KLK13 KLK7 KLKB1 KNG1 KPNB1 KRT84 KRT86 LAMB1 LAMC1 LAMP1 LAMP2 LAMTOR2 LAMTOR3 LANCL1 LBP LBR LCAT LCN2 LCP1 LDHA LGALS3 LGALS3BP LGALS7 LMAN2 LMNA LMNB1 LOC102723407 LPA LPCAT2 LRG1 LRP1 LSM2 LSM6 LTA4H LTF LUM LXN LYPD3 LYPLA1 LYVE1 LYZ MACROH2A1 MAN2B1 MAPK1 MAPK14 MASP1 MASP2 MBL2 MBOAT7 MCEMP1 MDH1 MDH2 ME2 MGAM MGST1 MIF MME MMP1 MMP2 MMP8 MMP9 MNDA MPO MPP1 MPST MSN MSRA MST1 MTAP MTHFD1 MTPN MVP MYADM MYDGF MYH9 MYL12B MYL6 MYO1F NADSYN1 NAGK NAMPT NAPA NAPRT NAXE NCAM1 NCCRP1 NCF1 NCF2 NCF4 NCKAP1L NCSTN NIBAN1 NIF3L1 NIPSNAP3A NIT2 NLRC4 NME1 NME2 NONO NPC2 NPEPPS NQO2 NSF NUDT5 NUTF2 OLA1 OLFM4 ORM1 ORM2 OSTF1 OTUB1 OXSR1 P4HB PA2G4 PADI2 PADI4 PAFAH1B1 PAFAH1B3 PAICS PARK7 PCBP1 PCMT1 PCOLCE PCYOX1 PDCD6 PDCD6IP PDIA3 PDIA6 PDXK PDXP PEBP1 PEPD PERP PFAS PFKL PFKM PFN1 PGAM1 PGD PGK1 PGLS PGLYRP1 PGLYRP2 PGM1 PGM2 PHB1 PHB2 PI16 PIGR PIP PIP4K2A PITHD1 PKLR PKM PKP1 PLBD1 PLEC PLEK PLG PLP2 PLSCR1 PLTP PLXDC2 PNP POF1B PON1 POSTN PPA1 PPBP PPIA PPIB PPP1CB PPP2CA PPP2R1A PPP3CA PRDX1 PRDX2 PRDX3 PRDX4 PRDX5 PRDX6 PRG2 PRG4 PRKCB PRKCD PRKCSH PROS1 PRPS1 PRSS57 PRTN3 PSAP PSMA1 PSMA2 PSMA3 PSMA4 PSMA5 PSMA6 PSMA7 PSMB1 PSMB10 PSMB2 PSMB3 PSMB4 PSMB5 PSMB6 PSMB7 PSMB8 PSMB9 PSMC2 PSMC3 PSMC6 PSMD1 PSMD13 PSMD2 PSMD5 PSMD9 PSME1 PSME2 PSMF1 PTBP1 PTPA PTPN6 PTPRC PTPRJ PTX3 PYCARD PYGL PZP QDPR QPCT QSOX1 RAB11B RAB18 RAB1B RAB27A RAB2A RAB31 RAB32 RAB5C RAB6A RAB7A RAC2 RACK1 RAD23A RAN RANBP1 RAP1B RAP2B RBBP4 RBP4 RETN RHAG RHCE RHOA RHOB RNASE2 RNASE3 RNASE7 RNASET2 RNF123 RNH1 RNPEP RP2 RPIA RPL14 RPN1 RPS3 RPS8 RPSA RSU1 RTN3 RTN4 S100A11 S100A12 S100A14 S100A2 S100A4 S100A6 S100A7 S100A8 S100A9 S100P SAA4 SBSN SDCBP SDR9C7 SEC22B SELENBP1 SELENOP SELL SERPINA1 SERPINA10 SERPINA12 SERPINA3 SERPINA4 SERPINA5 SERPINA6 SERPINA7 SERPINB1 SERPINB10 SERPINB12 SERPINB13 SERPINB2 SERPINB3 SERPINB6 SERPINB7 SERPINC1 SERPIND1 SERPINF1 SERPINF2 SERPING1 SFN SH3BGRL SH3BGRL3 SHBG SIRPA SKAP2 SKP1 SLC25A11 SLC25A3 SLC25A5 SLC29A1 SLC2A1 SLC2A3 SLC44A2 SLC4A1 SNAP23 SNCA SNRPD1 SNRPD2 SNRPD3 SOD1 SOD2 SOD3 SORD SPRR1B SPRR2E SPTA1 SPTAN1 SPTB SPTBN1 SQOR SRI STIP1 STK4 STOM STXBP2 SUN2 SYK SYNGR2 TAGLN2 TALDO1 TANGO2 TBCA TCIRG1 TCN1 TCP1 TF TGFBI TGM1 TGM2 TGM3 THBS1 THBS2 THBS4 TIMP1 TKFC TKT TLN1 TMED9 TMOD1 TMX1 TNC TNXB TOR1AIP1 TPI1 TPM3 TPP2 TREX2 TSN TSNAX TSPO TTR TUBA1C TUBB TUFM TWF2 TXN TXNDC17 TXNL1 TYMP UBA1 UBA52 UBAC1 UBE2D2 UBE2K UBE2L3 UBE2N UBE2O UBE2V1 UCHL3 UGP2 UNC13D UQCRC2 UROD USP14 USP15 USP5 VAMP8 VASN VASP VAT1 VAV1 VCAN VCL VCP VDAC1 VDAC2 VDAC3 VNN1 VNN2 VPS29 VPS35 VTN VWF WARS1 WBP2 WDR1 XPO1 XPO7 YOD1 YWHAB YWHAE YWHAG YWHAH YWHAQ YWHAZ ZG16B

Column: 41536_2025_441_MOESM5_ESM.xlsx-60_Signif_DEPs-Gene
Genes (51): A2M ACTB ACTN1 ALB ANK1 APOA1 APOB C3 C4B C5 CA1 CA2 CAT CFB CFH CP DSP F2 FGB FGG FLG FN1 GAPDH GC H4C1 HBA1 HBB HBD HBG2 HP HPX ITIH1 ITIH2 ITIH4 LCP1 LTF MPO MYH9 PLG PRDX2 PZP S100A8 S100A9 SERPINA1 SERPINA3 SERPINB1 SERPINC1 SLC4A1 SPTA1 SPTB TF

Column: 41536_2025_441_MOESM10_ESM.xls-Sheet0-2000-2025_QIAGEN_All_rights_reserved
Genes (25): AGT APP CEBPA EGFR HNF1A HNF4A IFNG IGF2BP1 IL1B IL4 IL6 JUN KRAS MAPT MMP12 MYC NFE2L2 OSM PPARA PSEN1 PTP4A1 RYR1 TGFB1 TNF TP53

Column: 41536_2025_441_MOESM12_ESM.xlsx-GSEA_ranked_gene_list_CvsH_1741-NAME; 41536_2025_441_MOESM12_ESM.xlsx-GSEA_ranked_gene_list_HvsP_1741-NAME; 41536_2025_441_MOESM12_ESM.xlsx-GSEA_ranked_gene_list_PvE_17410-NAME
Genes (910): A1BG A2M A2ML1 ABI3BP ABRACL ACADVL ACAP1 ACLY ACP1 ACSL1 ACTB ACTN1 ACTR2 ACTR3 ADD1 ADD2 ADGRE3 ADIPOQ ADSL ADSS2 AFM AGA AGO2 AGT AHCY AHSG AHSP AK1 AK2 AKR1A1 AKR1B10 AKR7A2 ALAD ALB ALDH16A1 ALDH1A1 ALDH9A1 ALDOA ALDOC ALOX5 ALOX5AP ALPL AMBP AMPD3 ANK1 ANP32A ANPEP ANXA1 ANXA11 ANXA2 ANXA3 ANXA4 ANXA5 ANXA6 ANXA7 AP2B1 APCS APEH APEX1 APMAP APOA1 APOA2 APOA4 APOB APOC1 APOC2 APOC3 APOD APOE APOF APOH APOL1 APOM APRT AQP1 ARCN1 ARF1 ARG1 ARHGAP1 ARHGAP9 ARHGDIA ARHGDIB ARL8B ARPC1B ARPC2 ARPC3 ARPC4 ARPC5 ASAH1 ATIC ATP2A3 ATP2B4 ATP5F1A ATP5F1B ATP5MG ATP5MK ATP6V0D1 ATP6V1A ATP6V1B2 ATRN AZGP1 AZU1 B2M BASP1 BAX BCHE BIN2 BLMH BLVRA BLVRB BPGM BPI BROX BST1 C1QA C1QB C1QC C1R C1RL C1S C2 C3 C4B C4BPA C4BPB C5 C5AR1 C6 C8A C8B C8G C9 CA1 CA2 CA3 CAB39 CALM1 CALML3 CALML5 CALR CAMP CAND1 CANX CAP1 CAPG CAPN1 CAPNS1 CAPZA1 CAPZA2 CAPZB CASP14 CAST CAT CBR1 CCS CCT2 CCT3 CCT4 CCT5 CCT6A CCT7 CCT8 CD109 CD14 CD163 CD177 CD44 CD47 CD59 CD5L CD63 CDA CDC50A CDH5 CDIPT CEACAM1 CEACAM6 CEACAM8 CFB CFD CFH CFHR1 CFI CFL1 CFP CHI3L1 CHIT1 CHL1 CLC CLEC3B CLIC1 CLIC4 CLTC CLU CMBL CMPK1 CNDP1 CNN2 CNRIP1 COL12A1 COL15A1 COL1A1 COL1A2 COL3A1 COL5A1 COL5A2 COL6A1 COL6A3 COMP COPA COPB2 COPS2 COPS3 COPS4 COPS7A COPS8 CORO1A CORO1C COTL1 COX4I1 CP CPA4 CPB2 CPN1 CPN2 CPNE3 CPPED1 CRABP2 CREG1 CRISP3 CRP CRTAC1 CS CST3 CST6 CSTA CSTB CTSC CTSG CTSH CTSS CUL1 CUL3 CXCR2 CYB5R3 CYBA CYBB CYCS CYFIP1 CYP4F3 CYRIB DAD1 DBNL DCTN1 DCUN1D1 DCXR DDB1 DDI2 DDOST DDT DDX39B DEFA3 DERA DHRS7 DHX9 DIAPH1 DLD DNAJC13 DNAJC5 DNM2 DNPH1 DPP3 DPP7 DSC1 DSG1 DSP DYNLL1 DYSF ECM1 EEF1A1 EEF1G EEF2 EFEMP1 EFHD2 EHD1 EIF4A1 EIF5A ELANE ENO1 EPB41 EPB42 EPPK1 EPX ERLIN2 ERO1A ERP29 ESD ETHE1 F11 F12 F13A1 F13B F2 F5 F9 FABP5 FAH FBLN1 FBXO7 FCAR FCER1G FCGBP FCGR3B FCN1 FCN3 FDPS FERMT3 FETUB FGA FGB FGG FGR FKBP1A FLG FLG2 FLNA FLOT1 FLOT2 FMNL1 FN1 FN3K FN3KRP FOLR3 FPR1 FPR2 FSCN1 FTH1 FTL G6PD GANAB GAPDH GBE1 GC GCA GCLC GCLM GDI1 GDI2 GFUS GGCT GGH GLIPR2 GLO1 GLOD4 GLRX GM2A GMFG GMIP GMPR GNAI2 GNB2 GNB4 GNPDA1 GNS GOT1 GOT2 GP1BA GPD2 GPI GPLD1 GPS1 GPX1 GPX3 GRB2 GRHPR GSDMA GSN GSR GSS GSTM3 GSTO1 GSTP1 GUK1 GYG1 GYPA GYS1 H1-3 H2AC20 H2AZ1 H2BC14 H3C3 HABP2 HADHA HAGH HAL HBA2 HBB HBD HBG2 HBQ1 HBZ HDHD2 HEBP1 HEBP2 HEXB HGFAC HLA-B HMBS HMGB1 HMGB2 HNRNPA1 HNRNPA2B1 HNRNPC HNRNPH1 HNRNPK HNRNPU HOOK3 HPR HPRT1 HPX HRG HRNR HSD17B10 HSD17B11 HSD17B12 HSP90AA1 HSP90B1 HSPA1A HSPA4 HSPA5 HSPA8 HSPB1 HSPD1 HSPG2 ICAM3 IDE IDH1 IDH2 IFITM3 IGF2R IGFALS IGLL1 ILF2 ILK IMPA1 IMPDH2 INPP5D IPO5 IPO7 IPO9 IQGAP1 ITGA2B ITGAM ITGB2 ITGB3 ITIH1 ITIH2 ITIH3 ITIH4 JCHAIN JUP KCNAB2 KDELR1 KLK13 KLK7 KLKB1 KNG1 KPNB1 KRT23 KRT31 KRT6B KRT7 KRT77 KRT78 KRT80 KRT84 KRT9 LAMB1 LAMC1 LAMP1 LAMP2 LAMTOR2 LAMTOR3 LANCL1 LBP LBR LCAT LCN2 LCP1 LDHA LGALS3 LGALS3BP LGALS7B LMAN2 LMNA LMNB1 LOC102723407 LPA LPCAT2 LRG1 LRP1 LSM2 LSM6 LTA4H LTF LUM LXN LYPD3 LYPLA1 LYVE1 LYZ MACROH2A1 MAN2B1 MAPK1 MAPK14 MASP1 MASP2 MBL2 MBOAT7 MCEMP1 MDH1 MDH2 ME2 MGAM MGST1 MIF MME MMP1 MMP2 MMP8 MMP9 MNDA MPO MPP1 MPST MSN MSRA MST1 MTAP MTHFD1 MTPN MVP MYADM MYDGF MYH9 MYL12B MYL6 MYO1F NADSYN1 NAGK NAMPT NAPA NAPRT NAXE NCAM1 NCCRP1 NCF1 NCF2 NCF4 NCKAP1L NCSTN NIBAN1 NIF3L1 NIPSNAP3A NIT2 NLRC4 NME1 NME2 NONO NPC2 NPEPPS NQO2 NSF NUDT5 NUTF2 OLA1 OLFM4 ORM1 ORM2 OSTF1 OTUB1 OXSR1 P4HB PA2G4 PADI2 PADI4 PAFAH1B1 PAFAH1B3 PAICS PARK7 PCBP1 PCID2 PCMT1 PCOLCE PCYOX1 PDCD6 PDCD6IP PDIA3 PDIA6 PDXK PDXP PEBP1 PEPD PERP PFAS PFKL PFKM PFN1 PGAM1 PGD PGK1 PGLS PGLYRP1 PGLYRP2 PGM1 PGM2 PHB1 PHB2 PI16 PIGR PIP PIP4K2A PITHD1 PKLR PKM PKP1 PLBD1 PLEC PLEK PLG PLP2 PLSCR1 PLTP PLXDC2 PNP POF1B PON1 POSTN PPA1 PPBP PPIA PPIB PPP1CB PPP2CA PPP2R1A PPP3CA PRDX1 PRDX2 PRDX3 PRDX4 PRDX5 PRDX6 PRG2 PRG4 PRKCB PRKCD PRKCSH PROS1 PRPS1 PRSS57 PRTN3 PSAP PSMA1 PSMA2 PSMA3 PSMA4 PSMA5 PSMA6 PSMA7 PSMB1 PSMB10 PSMB2 PSMB3 PSMB4 PSMB5 PSMB6 PSMB7 PSMB8 PSMB9 PSMC2 PSMC3 PSMC6 PSMD1 PSMD13 PSMD2 PSMD5 PSMD9 PSME1 PSME2 PSMF1 PTBP1 PTPA PTPN6 PTPRC PTPRJ PTX3 PYCARD PYGL PZP QDPR QPCT QSOX1 RAB11B RAB18 RAB1B RAB27A RAB2A RAB31 RAB32 RAB5C RAB6A RAB7A RAC1 RACK1 RAD23A RAN RANBP1 RAP1B RAP2B RBBP4 RBP4 RETN RHAG RHCE RHOA RHOB RNASE2 RNASE3 RNASE7 RNASET2 RNF123 RNH1 RNPEP RP2 RPIA RPL14 RPN1 RPS3 RPS8 RPSA RSU1 RTN3 RTN4 S100A11 S100A12 S100A14 S100A2 S100A4 S100A6 S100A7 S100A8 S100A9 S100P SAA4 SBSN SDCBP SDR9C7 SEC22B SELENBP1 SELENOP SELL SERPINA1 SERPINA10 SERPINA12 SERPINA3 SERPINA4 SERPINA5 SERPINA6 SERPINA7 SERPINB1 SERPINB10 SERPINB12 SERPINB13 SERPINB2 SERPINB3 SERPINB6 SERPINB7 SERPINC1 SERPIND1 SERPINF1 SERPINF2 SERPING1 SFN SH3BGRL SH3BGRL3 SHBG SIRPA SKAP2 SKP1 SLC25A11 SLC25A3 SLC25A5 SLC29A1 SLC2A1 SLC2A3 SLC44A2 SLC4A1 SNAP23 SNCA SNRPD1 SNRPD2 SNRPD3 SOD1 SOD2 SOD3 SORD SP8 SPRR1B SPRR2E SPTA1 SPTAN1 SPTB SPTBN1 SQOR SRI STIP1 STK4 STOM STXBP2 SUN2 SYK SYNGR2 TAGLN2 TALDO1 TANGO2 TBCA TCIRG1 TCN1 TCP1 TF TGFBI TGM1 TGM2 TGM3 THBS1 THBS2 THBS4 TIMP1 TKFC TKT TLN1 TMED9 TMOD1 TMX1 TNC TNXB TOR1AIP1 TPI1 TPM3 TPP2 TREX2 TSN TSNAX TSPO TTR TUBA1C TUBB TUFM TWF2 TXN TXNDC17 TXNL1 TYMP UBA1 UBA52 UBAC1 UBE2D2 UBE2I UBE2K UBE2L3 UBE2N UBE2V1 UCHL3 UGP2 UNC13D UQCRC2 UROD USP14 USP15 USP5 VAMP8 VASN VASP VAT1 VAV1 VCAN VCL VCP VDAC1 VDAC2 VDAC3 VNN1 VNN2 VPS29 VPS35 VTN VWF WARS1 WBP2 WDR1 XPO1 XPO7 YOD1 YWHAB YWHAE YWHAG YWHAH YWHAQ YWHAZ ZG16B
